Paper: PMC13726566
Gene lists read by software from the paper's tables and supplementary files (Rummagene). Names were converted to human gene symbols, whatever the organism studied; row order is not kept.

Column: jciinsight-11-203039-s024.xlsx-Matrisome_masterlist_with_LRRC3-gene_base
Genes (1023): A2M, A2ML1, ABI3BP, ACAN, ADAM10, ADAM11, ADAM12, ADAM15, ADAM17, ADAM18, ADAM19, ADAM2, ADAM20, ADAM21, ADAM22, ADAM23, ADAM28, ADAM29, ADAM30, ADAM32, ADAM33, ADAM7, ADAM8, ADAM9, ADAMDEC1, ADAMTS1, ADAMTS10, ADAMTS12, ADAMTS13, ADAMTS14, ADAMTS15, ADAMTS16, ADAMTS17, ADAMTS18, ADAMTS19, ADAMTS2, ADAMTS20, ADAMTS3, ADAMTS4, ADAMTS5, ADAMTS6, ADAMTS7, ADAMTS8, ADAMTS9, ADAMTSL1, ADAMTSL2, ADAMTSL3, ADAMTSL4, ADAMTSL5, ADIPOQ, AEBP1, AGRN, AGT, AMBN, AMBP, AMELX, AMELY, AMH, ANGPT1, ANGPT2, ANGPT4, ANGPTL1, ANGPTL2, ANGPTL3, ANGPTL4, ANGPTL5, ANGPTL6, ANGPTL7, ANOS1, ANXA1, ANXA10, ANXA11, ANXA13, ANXA2, ANXA3, ANXA4, ANXA5, ANXA6, ANXA7, ANXA8, ANXA8L1, ANXA9, AREG, ARTN, ASPN, ASTL, BCAN, BDNF, BGLAP, BGN, BMP1, BMP10, BMP15, BMP2, BMP3, BMP4, BMP5, BMP6, BMP7, BMP8A, BMP8B, BMPER, BRINP2, BRINP3, BSPH1, BTC, C17orf58, C1QA, C1QB, C1QC, C1QL1, C1QL2, C1QL3, C1QL4, C1QTNF1, C1QTNF2, C1QTNF3, C1QTNF4, C1QTNF5, C1QTNF6, C1QTNF7, C1QTNF8, C1QTNF9, C1QTNF9B, CBLN1, CBLN2, CBLN3, CBLN4, CCBE1, CCL1, CCL11, CCL13, CCL14, CCL15, CCL16, CCL17, CCL18, CCL19, CCL2, CCL20, CCL21, CCL22, CCL23, CCL24, CCL25, CCL26, CCL27, CCL28, CCL3, CCL3L3, CCL4, CCL4L1, CCL4L2, CCL5, CCL7, CCL8, CCN1, CCN2, CCN3, CCN4, CCN5, CCN6, CD109, CD209, CDCP2, CELA1, CELA2A, CELA2B, CELA3A, CELA3B, CFC1, CFC1B, CHAD, CHADL, CHRD, CHRDL1, CHRDL2, CILP, CILP2, CLC, CLCF1, CLEC10A, CLEC11A, CLEC12A, CLEC12B, CLEC14A, CLEC17A, CLEC18A, CLEC18B, CLEC18C, CLEC19A, CLEC1A, CLEC1B, CLEC2A, CLEC2B, CLEC2D, CLEC2L, CLEC3A, CLEC3B, CLEC4A, CLEC4C, CLEC4D, CLEC4E, CLEC4F, CLEC4G, CLEC4M, CLEC5A, CLEC6A, CLEC7A, CLEC9A, CNTF, COCH, COL10A1, COL11A1, COL11A2, COL12A1, COL13A1, COL14A1, COL15A1, COL16A1, COL17A1, COL18A1, COL19A1, COL1A1, COL1A2, COL20A1, COL21A1, COL22A1, COL23A1, COL24A1, COL25A1, COL26A1, COL27A1, COL28A1, COL2A1, COL3A1, COL4A1, COL4A2, COL4A3, COL4A4, COL4A5, COL4A6, COL5A1, COL5A2, COL5A3, COL6A1, COL6A2, COL6A3, COL6A5, COL6A6, COL7A1, COL8A1, COL8A2, COL9A1, COL9A2, COL9A3, COLEC10, COLEC11, COLEC12, COLQ, COMP, CPAMD8, CPN2, CRELD1, CRELD2, CRHBP, CRIM1, CRISPLD1, CRISPLD2, CRLF1, CRLF3, CRNN, CSF1, CSF2, CSF3, CSH1, CSH2, CSHL1, CSPG4, CSPG5, CST1, CST11, CST2, CST3, CST4, CST5, CST6, CST7, CST8, CST9, CST9L, CSTA, CSTB, CSTL1, CTF1, CTHRC1, CTSA, CTSB, CTSC, CTSD, CTSE, CTSF, CTSG, CTSH, CTSK, CTSL, CTSO, CTSS, CTSV, CTSW, CTSZ, CX3CL1, CXCL1, CXCL10, CXCL11, CXCL12, CXCL13, CXCL14, CXCL2, CXCL3, CXCL5, CXCL6, CXCL8, CXCL9, DCN, DHH, DMBT1, DMP1, DPT, DSPP, EBI3, ECM1, ECM2, EDA, EDIL3, EFEMP1, EFEMP2, EGF, EGFL6, EGFL7, EGFL8, EGFLAM, EGLN1, EGLN2, EGLN3, ELANE, ELFN1, ELFN2, ELN, ELSPBP1, EMCN, EMID1, EMILIN1, EMILIN2, EMILIN3, EPGN, EPO, EPYC, EREG, ESM1, EYS, F10, F12, F13A1, F13B, F2, F7, F9, FAM20A, FAM20B, FAM20C, FASLG, FBLN1, FBLN2, FBLN5, FBLN7, FBN1, FBN2, FBN3, FCN1, FCN2, FCN3, FGA, FGB, FGF1, FGF10, FGF11, FGF12, FGF13, FGF14, FGF16, FGF17, FGF18, FGF19, FGF2, FGF20, FGF21, FGF22, FGF23, FGF3, FGF4, FGF5, FGF6, FGF7, FGF8, FGF9, FGFBP1, FGFBP2, FGFBP3, FGG, FGL1, FGL2, FLG, FLG2, FLT3LG, FMOD, FN1, FNDC1, FNDC7, FNDC8, FRAS1, FREM1, FREM2, FREM3, FRZB, FST, FSTL1, FSTL3, GAS6, GDF1, GDF10, GDF11, GDF15, GDF2, GDF3, GDF5, GDF6, GDF7, GDF9, GDNF, GH1, GH2, GLDN, GPC1, GPC2, GPC3, GPC4, GPC5, GPC6, GREM1, GRIFIN, HABP2, HAPLN1, HAPLN2, HAPLN3, HAPLN4, HBEGF, HCFC1, HCFC2, HGF, HGFAC, HHIP, HMCN1, HMCN2, HMSD, HPSE, HPSE2, HPX, HRG, HRNR, HSPG2, HTRA1, HTRA3, HTRA4, HYAL1, HYAL2, HYAL3, HYAL4, IBSP, IFNA1, IFNA10, IFNA13, IFNA14, IFNA16, IFNA17, IFNA2, IFNA21, IFNA4, IFNA5, IFNA6, IFNA7, IFNA8, IFNB1, IFNE, IFNG, IFNK, IFNW1, IGF1, IGF2, IGFALS, IGFBP1, IGFBP2, IGFBP3, IGFBP4, IGFBP5, IGFBP6, IGFBP7, IGFBPL1, IGSF10, IHH, IL10, IL11, IL12A, IL12B, IL13, IL15, IL16, IL17A, IL17B, IL17C, IL17D, IL17F, IL18, IL19, IL1A, IL1B, IL1RN, IL2, IL20, IL22, IL23A, IL24, IL25, IL26, IL3, IL34, IL36A, IL36B, IL36G, IL36RN, IL37, IL38, IL4, IL5, IL6, IL7, IL9, IMPG1, IMPG2, INHA, INHBA, INHBB, INHBC, INHBE, INS, INS-IGF2, INSL3, INSL5, INSL6, INTS14, INTS6L, ISM1, ISM2, ITIH1, ITIH2, ITIH3, ITIH4, ITIH5, ITIH6, ITLN1, ITLN2, KAZALD1, KCP, KERA, KITLG, KNG1, KY, LAMA1, LAMA2, LAMA3, LAMA4, LAMA5, LAMB1, LAMB2, LAMB3, LAMB4, LAMC1, LAMC2, LAMC3, LEFTY1, LEFTY2, LEP, LGALS1, LGALS12, LGALS13, LGALS14, LGALS16, LGALS2, LGALS3, LGALS4, LGALS7, LGALS8, LGALS9, LGALS9B, LGALS9C, LGALSL, LGI1, LGI2, LGI3, LGI4, LIF, LMAN1, LMAN1L, LOX, LOXL1, LOXL2, LOXL3, LOXL4, LPA, LRG1, LTA, LTB, LTBP1, LTBP2, LTBP3, LTBP4, LUM, MASP1, MASP2, MATN1, MATN2, MATN3, MATN4, MBL2, MDK, MEGF10, MEGF11, MEGF6, MEGF8, MEGF9, MEP1A, MEP1B, MEPE, MFAP1, MFAP2, MFAP3, MFAP4, MFAP5, MFGE8, MGP, MMP1, MMP10, MMP11, MMP12, MMP13, MMP14, MMP15, MMP16, MMP17, MMP19, MMP2, MMP20, MMP21, MMP23B, MMP24, MMP25, MMP26, MMP27, MMP28, MMP3, MMP7, MMP8, MMP9, MMRN1, MMRN2, MST1, MSTN, MUC1, MUC12, MUC13, MUC15, MUC16, MUC17, MUC19, MUC2, MUC20, MUC21, MUC22, MUC3A, MUC4, MUC5AC, MUC5B, MUC6, MUC7, MUC8, MUCL1, MXRA5, NCAN, NDNF, NELL1, NELL2, NGF, NGLY1, NID1, NID2, NODAL, NPNT, NRG1, NRG2, NRG3, NRG4, NRTN, NTF3, NTF4, NTN1, NTN3, NTN4, NTN5, NTNG1, NTNG2, NYX, OGFOD1, OGFOD2, OGN, OIT3, OMD, OPRPN, OPTC, OSM, OTOG, OTOL1, OVGP1, P3H1, P3H2, P3H3, P4HA1, P4HA2, P4HA3, P4HTM, PAMR1, PAPLN, PAPPA, PAPPA2, PARM1, PCOLCE, PCOLCE2, PCSK5, PCSK6, PDGFA, PDGFB, PDGFC, PDGFD, PF4, PF4V1, PGF, PI3, PIK3IP1, PLAT, PLAU, PLG, PLOD1, PLOD2, PLOD3, PLXDC1, PLXDC2, PLXNA1, PLXNA2, PLXNA3, PLXNA4, PLXNB1, PLXNB2, PLXNB3, PLXNC1, PLXND1, PODN, PODNL1, POMZP3, POSTN, PPBP, PRELP, PRG2, PRG3, PRG4, PRL, PRSS1, PRSS12, PRSS2, PRSS3, PSPN, PTN, PXDN, PXDNL, PZP, REG1A, REG1B, REG3A, REG3G, REG4, RELN, RPTN, RSPO1, RSPO2, RSPO3, RSPO4, S100A1, S100A10, S100A11, S100A12, S100A13, S100A14, S100A16, S100A2, S100A3, S100A4, S100A5, S100A6, S100A7, S100A7A, S100A8, S100A9, S100B, S100G, S100P, S100Z, SBSPON, SCUBE1, SCUBE2, SCUBE3, SDC1, SDC2, SDC3, SDC4, SEMA3A, SEMA3B, SEMA3C, SEMA3D, SEMA3E, SEMA3F, SEMA3G, SEMA4A, SEMA4B, SEMA4C, SEMA4D, SEMA4F, SEMA4G, SEMA5A, SEMA5B, SEMA6A, SEMA6B, SEMA6C, SEMA6D, SEMA7A, SERPINA1, SERPINA10, SERPINA11, SERPINA12, SERPINA2, SERPINA3, SERPINA4, SERPINA5, SERPINA6, SERPINA7, SERPINA9, SERPINB1, SERPINB10, SERPINB11, SERPINB12, SERPINB13, SERPINB2, SERPINB3, SERPINB4, SERPINB5, SERPINB6, SERPINB7, SERPINB8, SERPINB9, SERPINC1, SERPIND1, SERPINE1, SERPINE2, SERPINE3, SERPINF1, SERPINF2, SERPING1, SERPINH1, SERPINI1, SERPINI2, SFRP1, SFRP2, SFRP4, SFRP5, SFTA2, SFTA3, SFTPA1, SFTPA2, SFTPB, SFTPC, SFTPD, SHH, SLIT1, SLIT2, SLIT3, SLPI, SMOC1, SMOC2, SNED1, SPAM1, SPARC, SPARCL1, SPOCK1, SPOCK2, SPOCK3, SPON1, SPON2, SPP1, SRGN, SRPX, SRPX2, ST14, SULF1, SULF2, SVEP1, TCHH, TCHHL1, TECTA, TECTB, TGFA, TGFB1, TGFB2, TGFB3, TGFBI, TGM1, TGM2, TGM3, TGM4, TGM5, TGM6, TGM7, THBS1, THBS2, THBS3, THBS4, THPO, THSD4, TIMP1, TIMP2, TIMP3, TIMP4, TINAG, TINAGL1, TLL1, TLL2, TMPRSS15, TNC, TNF, TNFAIP6, TNFSF10, TNFSF11, TNFSF12, TNFSF13, TNFSF13B, TNFSF14, TNFSF15, TNFSF18, TNFSF4, TNFSF8, TNFSF9, TNN, TNR, TNXB, TPO, TSKU, TSPEAR, VCAN, VEGFA, VEGFB, VEGFC, VEGFD, VIT, VTN, VWA1, VWA2, VWA3A, VWA3B, VWA5A, VWA5B1, VWA5B2, VWA7, VWC2, VWC2L, VWCE, VWDE, VWF, WFIKKN1, WFIKKN2, WIF1, WNT1, WNT10A, WNT10B, WNT11, WNT16, WNT2, WNT2B, WNT3, WNT3A, WNT4, WNT5A, WNT5B, WNT6, WNT7A, WNT7B, WNT8A, WNT8B, WNT9A, WNT9B, XCL1, XCL2, ZFP91, ZP1, ZP2, ZP3, ZP4, ZPLD1

Column: jciinsight-11-203039-s025.xlsx-Sheet1-NABA_COLLAGENS
Genes (44): COL10A1, COL11A1, COL11A2, COL12A1, COL13A1, COL14A1, COL15A1, COL16A1, COL17A1, COL18A1, COL19A1, COL1A1, COL1A2, COL20A1, COL21A1, COL22A1, COL23A1, COL24A1, COL25A1, COL26A1, COL27A1, COL28A1, COL2A1, COL3A1, COL4A1, COL4A2, COL4A3, COL4A4, COL4A5, COL4A6, COL5A1, COL5A2, COL5A3, COL6A1, COL6A2, COL6A3, COL6A5, COL6A6, COL7A1, COL8A1, COL8A2, COL9A1, COL9A2, COL9A3

Column: jciinsight-11-203039-s025.xlsx-Sheet1-NABA_ECM_GLYCOPROTEINS
Genes (195): ABI3BP, ADIPOQ, AEBP1, AGRN, AMBN, AMELX, AMELY, ANOS1, BGLAP, BMPER, BSPH1, CCN1, CCN2, CCN3, CCN4, CCN5, CCN6, CDCP2, CILP, CILP2, COCH, COLQ, COMP, CRELD1, CRELD2, CRIM1, CRISPLD1, CRISPLD2, CTHRC1, DMBT1, DMP1, DPT, DSPP, ECM1, ECM2, EDIL3, EFEMP1, EFEMP2, EGFLAM, ELN, ELSPBP1, EMID1, EMILIN1, EMILIN2, EMILIN3, EYS, FBLN1, FBLN2, FBLN5, FBLN7, FBN1, FBN2, FBN3, FGA, FGB, FGG, FGL1, FGL2, FN1, FNDC1, FNDC7, FNDC8, FRAS1, GAS6, GLDN, HMCN1, HMCN2, IBSP, IGFALS, IGFBP1, IGFBP2, IGFBP3, IGFBP4, IGFBP5, IGFBP6, IGFBP7, IGFBPL1, IGSF10, INTS14, INTS6L, KCP, LAMA1, LAMA2, LAMA3, LAMA4, LAMA5, LAMB1, LAMB2, LAMB3, LAMB4, LAMC1, LAMC2, LAMC3, LGI1, LGI2, LGI3, LGI4, LRG1, LTBP1, LTBP2, LTBP3, LTBP4, MATN1, MATN2, MATN3, MATN4, MEPE, MFAP1, MFAP2, MFAP3, MFAP4, MFAP5, MFGE8, MGP, MMRN1, MMRN2, MXRA5, NDNF, NELL1, NELL2, NID1, NID2, NPNT, NTN1, NTN3, NTN4, NTN5, NTNG1, NTNG2, OIT3, OTOG, OTOL1, PAPLN, PCOLCE, PCOLCE2, POMZP3, POSTN, PXDN, PXDNL, RELN, RSPO1, RSPO2, RSPO3, RSPO4, SBSPON, SLIT1, SLIT2, SLIT3, SMOC1, SMOC2, SNED1, SPARC, SPARCL1, SPON1, SPON2, SPP1, SRPX, SRPX2, SVEP1, TECTA, TECTB, TGFBI, THBS1, THBS2, THBS3, THBS4, THSD4, TINAG, TINAGL1, TNC, TNFAIP6, TNN, TNR, TNXB, TSKU, TSPEAR, USH2A, VIT, VTN, VWA1, VWA2, VWA3A, VWA3B, VWA5A, VWA5B1, VWA5B2, VWA7, VWCE, VWDE, VWF, ZP1, ZP2, ZP3, ZP4, ZPLD1

Column: jciinsight-11-203039-s025.xlsx-Sheet1-NABA_PROTEOGLYCANS
Genes (35): ACAN, ASPN, BCAN, BGN, CHAD, CHADL, DCN, EPYC, ESM1, FMOD, HAPLN1, HAPLN2, HAPLN3, HAPLN4, HSPG2, IMPG1, IMPG2, KERA, LUM, NCAN, NYX, OGN, OMD, OPTC, PODN, PODNL1, PRELP, PRG2, PRG3, PRG4, SPOCK1, SPOCK2, SPOCK3, SRGN, VCAN
